Source: Rummagene, which extracts columns of genes from supplementary tables. Genes are given as human symbols even where the study used another organism, and not in the table's order.

Genes (17): IL15, CCL5, IL4, LIF, CCL2, IL17A, VEGFA, IL9, IL5, IL7, IL3, IL13, CXCL9, IL10, IL6, CALCA, IL2
Column: v1.xml-Table_1-Protein

Paper: PMC9278541
